Paper: PMC7793849
Source: Rummagene, which extracts columns of genes from supplementary tables. Genes are given as human symbols even where the study used another organism, and not in the table's order.

Column: DataSheet_1.docx-0-Kinase
Caption: ATP competition, and kinase profile assays conducted in our study are provided in the **Supplementary Methods**  Click here for additional data file
Genes (97): IGF1R PKN2 BRSK1 ZAP70 CDK6 DDR2 CDK7 TXK MET MAPK10 BMPR1A FRK PAK4 NEK2 JAK1 JAK2 CIT WNK2 IRAK4 WNK4 MAP4K4 CLK1 NEK6 ROCK2 MAPKAPK5 LIMK1 CHEK1 NTRK2 BRAF ALK MARK1 IRAK1 MAP3K10 MAP3K3 GRK2 CDK4 DCLK1 CDK8 STK24 DLK1 LTK SGK3 MAPKAPK2 TTK HIPK2 ITK NEK4 MAP2K5 MST1 NTRK3 RPS6KA1 MAP3K4 EIF2AK3 MAP3K9 TAOK2 RPS6KA3 DCLK2 MKNK1 DYRK2 CHEK2 PRKX MAPK8 RPS6KA4 PKN1 PDK1 ACVR1B PAK2 PTK2B ROCK1 ULK1 DAPK2 MAPK3 PTK2 JAK3 CDK2 STK17A TBK1 MARK3 PLK2 FLT4 FGFR2 RIPK2 FGFR1 NTRK1 STK33 MAPK9 TSSK1B SGK1 PLK1 FGFR3 CDK9 WNK3 MAPK1 EGFR GCK CDK3 FGFR4
